Gene lists read by software from the paper's tables and supplementary files (Rummagene). Names were converted to human gene symbols, whatever the organism studied; row order is not kept.

Genes (10): WDR45, FTL, PLA2G6, COASY, DCAF17, PANK2, C19orf12, FA2H, ATP13A2, CP
Column: v1.xml-Table_1-Gene

Paper: PMC8748425
